Paper: PMC8901890
Source: Rummagene, which extracts columns of genes from supplementary tables. Genes are given as human symbols even where the study used another organism, and not in the table's order.

Column: ECE3-12-e8683.nxml--Strains; ECE3-12-e8683-s003.docx-0-Strains
Caption: A total of **1**  Endophytic bacteria isolated from natural populations of C. bursa‐pastoris and results of plant growth‐promoting (PGP) assaysIAA production (µg/ml)B1B2D1D2D3D4D5D6G1G2G3G4G5M1M2
Genes (9): PLEKHM1, DIO3, DIO2, MAB21L3, PRB3, GPANK1, C6orf47, ACKR2, BAG6
